Paper: PMC11441661
Gene lists read by software from the paper's tables and supplementary files (Rummagene). Names were converted to human gene symbols, whatever the organism studied; row order is not kept.

Column: pone.0311308.s004.xlsx-Annotation-MyList
Genes (1866): NOTCH2 SLC17A2 CDC42BPB PCDH15 SEC63 TM4SF4 ODR4 FHIP2A MAPK6 KPNA1 SLC35D3 COBLL1 ABI2 ZNF471 PARP11 MICU1 SLCO1C1 ZNF432 CCPG1 TMED5 MAP3K20 COA5 KIF1B FOXM1 MSTN RNF213 AMD1 CA12 PCYOX1 OPRM1 RASSF6 SNTG1 ZNF337 FAM135A HCFC1 MGAT4A ZNF710 DYNC2H1 SRP68 FGF12 GSTA1 NUMB C11orf87 ME1 STRIP2 DCDC1 MYO5A SPART AFF4 EYS CASP7 MAGI1 NTF3 NR2F1 CREBBP MND1 SYT10 RBM41 MTUS1 OXR1 MS4A4A OCRL CGNL1 FGF18 ATP5IF1 CCT4 FKTN PHIP RALA LILRB4 UBXN2B STX7 DCK PCDH10 DDX20 CAST HORMAD1 BHMT CHST9 DERL2 SERP1 SLIT3 NEDD9 DNAAF10 ZIC3 FLG2 TET3 SPIN1 DPY19L1 SWT1 PTPRO RHOA LSM8 ZBTB35 CRIM1 NIP7 UBE2W PRKCD NMUR2 ARHGAP42 CCL22 RNLS SYT16 GABRG2 CATSPERT LMBR1 ZNF584 ZSWIM6 PIK3CG HSPA4 NHS SEL1L CWC27 WNT7A PRSS35 LONRF2 POFUT4 TEX30 PHF3 NXPH2 TRIM68 CCDC179 NIPBL ANKRD50 CYYR1 TENT2 PARP8 NMT1 NBEAL1 SCML1 EIF4E FEZF1 PARP15 RIF1 MINPP1 CLEC2D GAS7 DCTN6 ACTR3 NRG1 CEMIP CALHM2 CCDC91 KCNA5 PHLDB2 ABHD18 POLQ PWWP3B FAM199X CFLAR ELOVL6 ABCC5 ZNF493 FAM174A ARK2C SETDB1 PTPN14 FBXO4 GOLGA6L4 TMEM67 CCDC191 SSR3 NOC3L USP31 FGD6 CCNDBP1 NEMP2 RAD23A CCDC39 TMEM74 ALG10 CHCHD3 ZDHHC17 STEAP4 ZC3HAV1 SLC5A12 PRKCB ZKSCAN2 ZNF470 GPBP1 LUZP2 TLCD4 TMEM26 EIF1AX PKNOX1 VPS13C ACYP2 ASF1A DISC1 C5orf24 BDNF NFYB SOX1 MEF2D NCOA7 KIFBP MID2 CCDC152 CMPK2 RAG1 PPHLN1 GABRB2 AHI1 CDK6 SLC10A7 ZFP36 USP53 DSG2 ZC3H12C PUM2 DTWD1 MOB1B JAM2 HERC2 LATS1 CCNYL1 ZCCHC9 CA2 PRG4 EXOC7 NEUROD1 TAB3 SCN5A DCAF6 AK7 PCLO LTBP1 NBPF3 CD53 ZNF595 TMEM196 ZNF655 KCTD6 ZNF345 MAP2 FDXACB1 FLT1 RBFOX2 CCNB3 DPH6 POLR1B RAB21 LIN7C CNEP1R1 RNF180 TXNRD1 SIGLEC10 ELOC KCTD20 ZMYM1 RIC1 BCAS1 NLGN1 TRIM13 PAQR3 PLD5 ABAT CAPN6 ZNF268 USP8 STK17B LRRN1 ABCE1 TMEM38B APH1A YOD1 TCERG1 TET2 KLHL5 TTC8 IQSEC1 ACAD8 LMNTD1 MYF5 ZNF570 SLC35F5 CFAP418 ADNP PLPPR5 PHACTR4 RAD51AP2 MREG RTL9 HSDL2 KLRG1 PDC TIGD4 EPB41L2 C18orf63 SP4 FAM13C ZNF519 ANKRA2 TMEM33 FRMPD4 SRSF7 PPM1H BLTP2 MED1 RANBP17 METTL21A RANBP6 TMEM100 CTDNEP1 BMP2 IFT80 PDCD2 CDH7 TMEM132B SEMA5A PTPN12 NUP98 RNF217 ADAM18 HUS1 DYRK1A METTL15 ZNF33B GK5 CIAO1 DYRK3 GRAMD1C CTNNA3 COL4A1 LCOR AWAT2 TP53BP1 SMAGP BRWD1 ABR AGPAT5 KHDRBS2 MLLT3 IFNA1 SH2D1A HMGCR PPM1B ADD3 RGS1 EPHA8 FRMD4A SDR16C5 TPM1 FHAD1 ITIH5 BMPR2 TMA16 TRDMT1 NEUROG2 SYNJ2BP TNRC6A WDHD1 ULK2 INHBB FGFR2 FCRL1 PTGFR PSMB2 ZNF674 GEN1 SCN1A MYO5B UFM1 ITGA2 MEIOC OTUD6B FGF7 USF3 SGTB SMARCAD1 ZNF562 SIRT5 MICB PPP6R1 CREG1 ALDOB FOXG1 RTKN2 PDE10A C11orf58 RSF1 GNPNAT1 FSD1L CNOT4 CPEB4 PEX2 ZNF596 STBD1 TBC1D15 MCFD2 NELL2 MED21 ARPC5 ASCL1 LPCAT1 TMEM144 DPP10 PARD6B GOLGA8K TRPS1 CCP110 TMED4 COL11A1 C8orf33 NGLY1 NCR3LG1 GOLGA8O TCAIM WDR11 PHF20L1 ARHGAP28 ZNF26 DTNA FECH NOVA1 ERC2 WWC2 RBM26 CCDC141 ATG4C MISO1 PNLIPRP3 PRDM1 CAAP1 DOCK10 RPRD2 GCSAML EXOC5 BTF3 FZD5 SLC22A10 DR1 FRMD3 DCAF12L1 MLX RAB10 ONECUT2 ACSL4 ETV5 MMP14 PCNX1 ANO5 BCLAF1 SATB1 FGF5 SEL1L3 FABP7 CCDC126 GUCY1A2 RNF214 AFF1 ZDHHC3 PLXDC2 MAP3K19 FAM241A NCOR1 DSG3 TCF12 SRSF5 EEF1E1 RER1 PTER TRUB1 DCP2 RIGI CDC123 MET NTRK2 G2E3 FBXL3 ATXN7 POLR3G ZDHHC22 ZBTB10 TMEM161B ZNF708 MEX3C SPX GK CPSF2 EPHA3 ATP8B2 MORN4 DMGDH GSK3B RBM48 LRP6 PTPN4 PRKG1 GOLGA6L9 NWD1 TPRG1 ACTR2 RFX4 MRPL42 PPARGC1A RRP15 ACTN4 LSAMP DNAH14 LIN9 GVQW3 MAP10 GABRA4 PMPCB TMPRSS11B ELK3 HSPH1 FOXD3 DNAAF4 TIPARP CALCRL SUPT3H EIF2AK4 ZNF185 RAD18 WNT16 GNRHR C1orf105 NFIB SCG2 TTC39B AGFG1 WNT3 UBE2Q2 ARID2 ST3GAL5 RAG2 TSC22D2 SPTLC1 SMKR1 REEP4 CDC50A GPR180 ATF7 IRS2 UQCR11 DOK6 EPAS1 KIF13A NRP2 IL18R1 ANKRD62 RAB9B MOSPD1 KCNV1 TMEM108 PEG10 AAR2 EPDR1 SCAI GDF15 C3orf70 OGN CSTA DESI1 CRB1 SELE PDS5B MLH3 CCL28 N4BP2 SLC41A1 SCAF11 MYO16 UHMK1 GID4 SUMO4 HOOK1 MBLAC2 JRKL SLC35A5 SMAD6 LARP4B MTR UTP25 RIMBP2 DLG3 NPTX2 ZNF711 CNOT9 USP37 TXLNB COA8 PDE4D FOSB SHANK3 FBXO30 KLHL11 C1orf21 GLRB APOL6 ANLN FOXN2 GOLGA8J CADM2 RRM2B CCDC50 HOXA1 SPRY2 RDX MED13 FNBP1L BLTP1 PRRG1 TMTC1 BEND4 RASGRF1 FHL1 RP2 ANGEL2 MATCAP1 ALG10B NRP1 LIX1 PSD3 HOOK3 KLF12 LUC7L LARP1 KHDC4 PGAP1 NEXMIF C14orf132 UNC13B GOLGA8R GOLGA3 CYP51A1 CREB5 CDNF FBXO22 ARFGEF3 CYBRD1 CCDC169-SOHLH2 ATAD2 RPS6KA6 YPEL2 CAV2 MEOX2 PIK3C2A CAMK2D HAPLN1 LMAN1 ZNF324 PNRC1 UBE2E3 GLG1 PPP2R3A VAMP2 TMEM181 HSBP1 CEP350 NUFIP2 RPAIN MCTP2 TBX3 EP300 DPP8 CALD1 SFR1 HOXA11 GNPDA2 NOLC1 TRAPPC8 IFRD1 ZBTB38 MAP9 NUDT11 EBAG9 SOS1 FRG2 ATAD2B HOMER1 RBMXL2 SLIT2 PGGT1B CCND1 CDC42 ABCA8 TMEM106B DDX3X BTG1 PRH2 RGS14 UGT2A2 ARMCX5 CCDC68 ZNF780B GPR65 STARD13 SCRN3 ARID1A PATE1 DENND4A NKX2-2 GLO1 ZDHHC21 HECTD2 FOXD2 CTSV BCLAF3 SERPINE1 GLIPR1 YTHDF3 ASTN2 CAPZA2 SYNCRIP CDC73 HELLS RHOQ RAET1E OR51E2 GOSR1 FAM161A SNCA ARF4 CNTN4 GTPBP10 NUS1 HS6ST3 PDE4C COPS8 RRAGD MARK1 WASF2 RGS4 SOCS6 PIGW PCDHB15 CHMP2B SMG1 FBH1 SLC35D4 UNC80 PDE7B MAD2L1BP FAM131B SPDYE1 NETO1 VBP1 SLC26A2 APH1B ZNF546 LGR4 WNT5A MB21D2 SYT14 CERS3 CDH17 RFWD3 HOXA10 SPARC LRRC8C PTGER3 SYNE2 MCIDAS VAX1 NUP160 RHOU SRSF6 ZC3H8 KLHL18 DNAJC6 RAB8B PCSK5 PLSCR1 ANTXR1 MED6 GOLGA8H CDC40 ZBTB46 DNAJC25 GOLGA8B PLAC8 SMPD3 ST8SIA4 MYLK TRIM59 PDE8B STAT3 KSR2 PAPSS1 CCDC178 SPC25 SUPT4H1 TAFA2 LIN28B IDE COX15 PRPF18 RASA2 IFT70A SNX17 WDR75 DAPP1 BRD10 KCNC2 MEAF6 RAI1 ETS2 ZDHHC13 STX17 C5orf47 CYP20A1 THAP6 MED12L GRAMD1B SEMA3D JMY KIAA0408 AVPR1A ELAVL4 SLC2A12 NRDE2 SLC35B3 PRMT6 C10orf67 SLAIN2 PDP2 PRKAR2B DUSP6 CIAO2A ANTXR2 IQCH SLC25A33 IGFBP7 GCNA VASP LEPR VGLL3 WDR35 GABRG1 HYDIN TRABD2A DNAL1 NT5DC1 LPAR1 CNTNAP2 SORCS2 NLN PRICKLE2 ADAM10 ZNF189 NTNG1 ZBTB20 TKTL2 IPO7 ADAM23 ARHGAP5 CLDN22 LYRM4 DUSP19 DIXDC1 VEGFC EDEM3 BHLHE40 UBE2D1 IKZF2 MAP4K3 COL24A1 DEDD SCAF8 ZCWPW2 PGM3 ZNF236 ELMOD1 WDR37 ATM DEPDC1 MIX23 NF1 MBNL3 CEP85L PPAT TBX4 BBOF1 XRCC4 AKT1 YTHDF1 NFIL3 TIPIN PRPF40A RSPO2 RAB3GAP2 GTF3C3 CEBPG HMGN5 MCPH1 CDYL2 PAPOLA LRRC8B ZMAT3 PF4V1 RBPJ PEX3 SNX30 CCNE2 OSBPL3 PARP9 APCDD1 PPP1R2 PUDP AK9 SNX4 THAP1 KLHL29 CCNT1 FPR3 CDK19 TP53BP2 ZNF81 YPEL1 UBE3A DBR1 TNFSF13B MNS1 MUC17 KERA MACC1 ATP2B2 ZFP37 SEZ6L XKR9 RGS7BP GFM2 DCUN1D1 GNB2 DZIP1L ZNF160 HNMT SLCO6A1 ANKHD1 SLC4A8 ALG9 BTBD9 SRD5A3 PTGS2 MYZAP BBX IKZF1 LPL ZSCAN25 EID2 CYCS CHIC1 LOXL2 PDCD1 GPR155 SRSF10 DENND1B ZNF516 ABHD3 HNRNPA2B1 KCNH5 HYCC2 DORIP1 NDUFA5 LMBRD1 MPZL2 ZNF280D ANKRD36C NOL8 RAB3B EMP2 BOD1L1 WSB1 TOX NEGR1 CNOT7 ANKRD44 UBE2H GTPBP1 FUT9 MAP2K6 INSIG2 HMBOX1 ABCA5 KIF20A RAB38 NYAP2 RCBTB2 TAF5L HIPK3 ACYP1 SLC30A4 BET1 NRN1 XRN1 EEA1 DOCK1 IPO9 TMEM41B MAGOH PPP6R3 IGFBP3 DMAC2L NUAK1 TMEM169 ZER1 THUMPD3 GPN3 FMO2 SORL1 ACP3 SDC2 AOPEP CACNA2D1 RALGDS SMARCE1 YAF2 ZDHHC15 ZNF264 AK5 TOR1AIP2 RREB1 ZNF621 DYNLT3 B4GALT6 SC5D MIPOL1 LTN1 PRDM5 CAB39L PRLR BCCIP DCUN1D5 ABTB3 SCN2B CYP24A1 LARP1B NRK PTPRN2 CILK1 SPICE1 SHISA6 HIBADH DLGAP1 STUM KPNA4 TAF4B NME5 ARSB COPS2 KAT6A WDFY3 SLC7A6OS SORD RORA TNRC6B AHDC1 BTBD7 NCOA6 BTNL3 NOL3 ZSCAN32 SAXO2 SLC4A11 TSHZ2 TBC1D9 IGSF3 DPYSL2 EPHA4 TCF24 IFIT2 SSX2IP PEX7 SP8 SHPRH CACNB4 KAT2B ADGRL3 GPR161 CCDC34 ZBTB18 SDK1 ATMIN PRR16 SPOPL HR RHBDD1 MSX1 COPS7A GABPA ZC3H6 CDK20 TTLL7 VSTM2A TMEM185A RYBP STK4 ZNF527 PABPC4L GIGYF2 XIRP2 KDM5D EDEM1 MOCS3 RBSN CSMD3 APOBEC4 KIAA1143 SOX8 PAFAH2 RABEP1 SH3TC2 RPE65 IFIT5 LRCH2 HGF STON2 SREK1IP1 ZNF225 TNPO1 SLCO1B3 GLUD1 ATP1A1 PPM1K ENDOD1 MTRR FAM47E-STBD1 KRCC1 MAP3K12 STON1 SLC25A12 RASSF10 IFT56 HMMR ABI1 PLPPR4 HAO2 MBD5 ADAMTS19 ARFGEF2 PNPT1 CDH19 ARHGEF38 ZNRF2 FBXL2 CYB5D1 DUSP8 MIS18A NDUFAF5 RAB22A EDIL3 ATPAF1 IRAK1BP1 NEO1 TRPC5 KIRREL1 LPXN GSKIP SLC35E1 ZNF423 PRDM11 COA1 RNF4 TRIM55 CCL2 PIK3R1 ADAMTS5 LRP12 ZNF587B VAMP4 RMND5A RGS2 AGL BRWD3 GOLGA6C SRSF2 CDS1 PIAS1 PCMTD1 HFE QKI HYAL4 ADAMTS6 PHACTR3 SMU1 ARL15 ACVR2B CCNJ MYOZ2 PPM1A IFT81 NUBPL DLG2 SLC25A46 SLMAP SCD5 DCLK1 PID1 PDK4 CSTF2 NPAS2 PLAG1 FLRT2 DNAJB14 DKK2 EIF3A BLOC1S6 HLTF PDLIM5 SGPP1 KLHL28 KLHL7 CD177 CLU CHM UGCG KMT2C RPL34 COMMD2 KLHDC1 IL7R MYLIP HDAC9 IGF1 ANGPT1 ZNF615 CBLN2 RAB12 PCDHGA11 ZNF460 RGS5 UBE2K ZNF112 DUSP11 TET1 NEDD4L TMEM267 SMAD2 TMEM167B RPL17-C18orf32 CAND1 FPGT GADD45A SDF2 WDFY1 SH3BGRL2 SH3GLB1 BLMH ERGIC2 CELF2 TC2N RANBP9 ZNF592 RC3H1 USP49 LRP1B COX7A2 SLITRK1 RERG PPP2R5E SUCNR1 SIKE1 COMMD8 DDX52 MCM8 FAF2 PAPPA RHEX CCDC30 TEAD3 SLC7A11 SMAD4 ZNF281 STEAP2 CXCL5 EML6 FAM110C TENM1 SLC15A4 ZNF148 NRAS SON FKBP14 RALGPS2 DMXL1 PLSCR5 PLD1 RAC1 LCA5 STXBP5 FAM222B ARB2A FMO5 CNTLN MARS2 GOLGA6L10 PDE4B NPHP1 TM4SF19 LPP PAK2 RFK PABIR3 DNAJB1 MYT1L WDR72 GSTA2 RNF38 ZNF320 CEP76 OPTN SLC35A3 PCDHB4 METRNL TRPM6 SEC23B MOSPD2 GPR63 CERS6 AKAP6 CCSER1 ANKS1B GABARAPL2 TFDP1 GDAP2 CKS1B LARP4 DSN1 ZNF365 DSEL MPP7 NAALAD2 IDS DEXI SCARF1 TRA2A CDC27 CCL11 ATP1B4 USP30 MRS2 ACTBL2 TMEM168 TSR1 FOXN3 ANO6 EPHA7 SPTLC2 ANOS1 ACTN1 MDGA2 C1QTNF7 KLHL14 MTX3 ZCRB1 AMZ1 SUV39H2 CCDC6 SP3 PLPP3 SIK3 ZBTB34 EPHA5 ARRDC3 RNF14 ZFR TRPC5OS CXADR LONP2 ENSA ZNF585A NAB1 TSNAX RICTOR SLC25A31 ELOVL7 RNF44 PROX1 CNOT8 LIN7A IFNA2 ACADSB RFX3 NHLRC2 TMEM245 MMP16 BOLA3 IQSEC2 FRS2 KCNJ13 TRIOBP IL20RA SMTN ABCC9 TOR1AIP1 ZFAND1 NBPF1 PCGF5 TACC1 SHISA2 ZNF568 DCAF10 STK32C CLVS2 DCDC2 ETNK1 ATF2 ZBTB40 AK4 MMRN1 TNFSF15 SOCS4 TLE4 ZCCHC4 EDAR RAB27B C1orf141 LNPK NAA30 YME1L1 NR2F2 SEPSECS ZNF680 ARHGAP23 ITGB8 PKD1L2 IL10 IL22 TFEC H1-0 ATXN1 NRG2 GNPTG CYP4V2 STYX ASCC3 IL2 RELCH MTREX TSPOAP1 PELI1 PRMT3 MYO5C NCOA1 RGS21 RAB3IP EN1 AGGF1 CLEC1A CLIC4 IL15 MICU3 C3orf62 CCDC148 ARHGEF7 GRPEL2 CBL C8orf34 HTR2C ZCCHC14 PTPRG TRIM44 CDC14A DEPTOR TP73 ZNF175 TSHR FCAMR TNKS2 ZNF480 VPS36 SMAD9 CCL8 ADAT2 TEX12 CYB5A CYP26A1 ERBIN WWTR1 CELF4 NADK2 BCL11B FSD2 IQCK ESR1 TBC1D19 GOLGA8A MEI4 ZNF599 NUMBL TMOD2 UGT2A1 SLC24A2 POU2F1 AHR CTDSPL2 NR4A2 MED19 MSH4 NIBAN1 COL4A3 SOWAHC ADAMTSL3 SYNPR C10orf90 CR1 MTMR9 GCFC2 USP42 RAVER2 SORBS2 NFE2 NR3C1 WDR20 FZD3 RBM12 PSMF1 GOLGA8M BPNT1 STK32A SIRT1 TMC7 TENM3 RNF144A DPY19L4 MMP8 PEX13 GCNT4 TNFAIP3 PLN ACKR4 DIS3 BICD2 FRYL LDLRAD4 ANKRD34B GPNMB FBXO36 VEGFA NCK1 TMEM192 PITX2 RALGAPB GYPA PCDH7 PTPRC ARMH4 HNRNPC TP53 ARHGEF40 ZCCHC24 HECTD4 PSMC3IP ARAF KPNB1 NFIX OR6A2 APELA DERL1 PDZD2 PEAR1 SNTB2 GTF3C4 CHD7 ZNF382 RAP1B KPNA3 ASGR2 RTN3 ZNF426 TMEM236 LHFPL5 LYRM9 CYP26B1 MZT1 NPM1 RPRD1A KIF2A SLC2A2 ZBTB26 PARD3B ING1 WNT8A SP5 B3GNT5 TDRD5 ATAD1 EPB41L4B WT1 SRPK2 YIPF4 IRF2BP2 TFAP2B BCAT1 SEC31A OR2C3 TTC32 CLEC19A DGKB NLRP11 MIA2 MIB1 GDA LRRC40 CPAP MINDY2 POMP GABRA1 FADD EHHADH RNF141 ZNF678 POLK GOLGA4 CDK1 ABHD5 BUB3 PCDH11X BMPR1B EIF2A ECM2 WIPF3 NUP35 TBC1D23 MTERF2 KDSR C1GALT1C1 PFKFB2 OR7A5 MKX CETN1 CRISPLD1 SLK NSUN3 PHTF2 TMTC2 PGAP4 CLEC12B PPIL3 PREX2 GTF2A1 ADAM12 SINHCAF RBM27 RND3 WASHC4 ZBTB1 MSI2 ALG13 XAF1 ZNF704 WDR7 ANKRD7 SHFL PDE3A KLHL24 ZPLD1 CSMD1 CSGALNACT2 KIN ELAPOR2 CRTC2 DENND2C AIMP1 SLC30A5 APBA1 PDE12 MFAP3L GCLM COMMD6 VPS37A GNG12 NSL1 IMPG1 HECTD1 USP10 MBNL2 EIF2S2 RAB3GAP1 BSDC1 ABCD3 FNIP1 GULP1 CCDC18 MAP3K2 ZNF510 MEP1B GFPT1 SYNE1 GBX2 TM9SF2 TENT4B SLC15A2 PALM2AKAP2 PCDH11Y OLFM3 VEGFB TRPM3 FBXO42 APAF1 JAK2 BICC1 CBX4 RC3H2 ANXA1 ANKRD12 ZBTB8B CNKSR2 MEX3B CAPS2 ZNF699 GPR85 TGFA ZBTB43 PRKACB LRRTM3 CD109 FAT4 LACTB PTPN20 PROSER3 CEBPB LTV1 CPEB3 FREM1 KCNJ3 TMEM117 GLRX CNTN1 ADAM28 GIN1 PRRC1 NR4A3 NBPF12 ZNF251 GMCL1 FAM120C HUNK RFX7 LEMD3 ASB5 TBC1D26 ZNF558 EFHC2 SHANK2 TMEM123 PRKAA1 FAM169A EPGN INTS8 RAD51B ZBTB41 SACK1B HSP90AA1 RNF11 RDH14 KLF8 HTR2A OSBPL8 LAD1 ZWINT APC MPPED2 SLC39A10 REST ZDHHC5 CTTNBP2 MORC3 TRIM36 HCN1 UST OSTF1 EGFL6 DACH1 CLCN5 UBA5 LPGAT1 LIN54 GATA3 EIF5A2 ADCYAP1 ABCC10 MAP2K4 FBXL5 KCND2 MBNL1 OSBP GPANK1 VNN1 PMP2 PLEKHA5 ACAN SP1 RNF111 HIVEP2 C4orf33 PLA2G4A ITPRID2 BCDIN3D GON4L RNGTT SNAP25 DNAJC22 ACSL6 PHYH ESYT2 CLEC5A SETBP1 PHACTR2 ROCK1 MME WNT5B KANSL1L PAK5 RORB TPD52L2 MECP2 PCF11 CACNG1 FBXO43 PANX2 RNF170 SPO11 AAK1 CCDC47 ANKRD28 ERBB4 PRKAB2 CALM3 MON2 CAMSAP2 SYBU UBXN1 VAPB DSTYK BIRC3 SYT1 STK38L LRRC58 LRRC49 STMN2 POLR1F PABPC1 PPP1R3F PIP4K2A PPP4R3B HES1 SMCO3 SNX18 HTR1B HAPSTR1 DIPK2A APBB2 RAB28 FABP2 PPP4R4 ZC3H11D NIPAL1 ZBTB7A SLC6A15 MED23 ESCO2 EN2 ELF5 ZNF257 KDM7A TMEM207 SLC25A42 GEM HS2ST1 ZNF16 SCN1B FAS

Column: pone.0311308.s005.xlsx-Annotation-MyList
Genes (1360): FAR2 CD44 ERO1A SLAIN2 GFRAL OGN PLIN1 SLC7A4 MAN2A1 UBE3C STARD4 C8orf44-SGK3 TUBGCP4 BZW1 AFF4 CDCA7 LINGO1 LIN54 LDLRAD2 PIAS2 SPAG16 RC3H1 AOPEP PRKCA GARRE1 SLC16A7 TMEM70 GPSM1 FSHR TBL1XR1 ARHGAP32 GOLGA6D HMGCR RGS10 RP2 CA13 AHR SRGAP2C AP1AR ASCC3 ERBIN ZC3H6 PTPRB FAT3 EGFL6 CPED1 ZBTB41 ANTXR1 TNIK ARPC3 GPATCH2L OSBPL8 C7orf57 UBTD2 LRP1 HMGB1 MIA2 ABRAXAS2 CHAMP1 GNE MELK METTL25 CASK DPH6 LETM2 NAF1 C11orf87 ADAM9 LONRF3 SCAP PGM2L1 SMC1A UBIAD1 RFX3 PCLO VWA8 WDHD1 FBXO6 MAT2B FXR1 GRM7 C1RL TMX4 IREB2 ZNF135 RNMT CPNE9 ST8SIA3 TTF2 CYTIP SHISAL1 VGLL1 NCOA7 CAMK4 STC1 FMC1-LUC7L2 FZD3 MBLAC2 EIF4A2 MEF2D MAP9 CLASP1 GLO1 MPC1 ARSK CPLX3 EIF4A3 BCL2L2 DTX3L STON2 MSRB3 ZNF81 DAP3 TBC1D19 RWDD4 ZBTB7B NEGR1 HPN LPIN2 SYAP1 PIH1D2 ZNF208 EMB PHF14 NRG1 GLUD1 CACNA1E C8orf34 CACNB4 BARD1 ZNF148 GLIPR1 XRN1 AZIN1 DSC2 A2ML1 MINDY2 RMDN1 BLTP3B RGS4 NR2F1 MMS22L ARL13B PNPLA8 TRPC5 CAMK2A MGAT3 MYEF2 FBN1 PTPN22 DENND6A RHOBTB3 TSHZ3 RASAL2 DOCK7 QKI SGK3 STX17 RANBP3L PTER ERCC6 ETV1 CRNKL1 AAK1 REPS2 PMM1 TMEM47 TLL2 CCDC148 OSTF1 RECK MMGT1 C2orf69 CD84 TIMM29 HOXB2 GABRB2 VPS4B SPOUT1 NUP88 TGS1 DOK6 LRRK2 CA1 PRRX1 METTL2A CSNK1D STEAP2 TNFRSF11A REG3G PTGR3 EPHB1 ESM1 CACNA1A DYNLT3 HOXC8 PPAT MBL2 RGS18 USP47 JRKL SH3BGRL2 ZNF703 ZIC5 ATP8B1 MARCKS ZBTB7C DLG5 SGCB FHL5 GIMAP8 FCHO2 ZBTB6 TNFRSF19 ABCC9 PTGS2 USP14 SPRY4 PGBD1 STAM2 CADM1 ENTPD7 STK17B PEX13 ARPC5L PTPRD GAS2L3 ASAH2B PPARGC1A NAA50 RABGEF1 DCUN1D5 LSAMP IFI44 ZSCAN32 MYT1 ZNF687 EXD2 ZBTB8B ARHGAP20 HERC3 ADAT2 ARID2 KL POC1B-GALNT4 BCAP29 RPL17-C18orf32 SREK1 CHST11 PREX2 ZKSCAN8 DSEL RBBP4 COL12A1 GTF2A1 ATXN1L CCP110 LONRF2 TRDN SLC35A3 IAH1 CAMSAP1 CCDC179 GCC1 TTC9 COL4A1 USP10 MCHR2 SLC33A1 FGFR2 TRMT10A HIPK3 MOG CCDC186 MAPK10 FNTB TCF12 RAB30 TOR1AIP2 PDGFRA WDR5B AMMECR1L CCDC14 CIAO2A FGF1 LACC1 ITGB8 ANKIB1 ADAM22 FAM151B UBE2V2 TMEM266 WASHC4 SEC14L1 TECPR2 CRKL SYT10 ST6GALNAC1 CEP126 C2CD4A FAM8A1 CLIC2 IDS ALCAM C5orf34 ZNF264 VAPA DNAJB4 PPP2R2B OR51E2 C14orf39 ELAVL4 RASA2 DLK1 RBM46 WNT3 ANO5 GLRB DMXL1 MFAP4 SGIP1 ROCK1 FARP1 DTD1 ADAMTSL1 HAPSTR1 ASPH GASK1B TEAD1 BRAF FAM76B CHMP5 ADGRB3 F5 PSMA1 RPS6KA6 TMEM9B SYS1 P2RY12 THAP3 POLR2K FAABTP PDE7B CASP3 NFXL1 PPP1R12B PLXNA4 HECA MCU GLYAT TGFBI KCNH2 DCAF10 SOX6 TCFL5 TANK CAST GNB4 NUDT12 KIF13A MAPK13 LRRC3B ITGB3BP DIP2C C3orf80 ZSCAN9 ZNF326 DLL4 CDYL2 GCG PHAX YPEL2 NIBAN1 MSH4 TET1 PDZD2 SNCA TPD52L1 CHRNA5 C6orf136 PCDH10 TIPE3 LMO4 EPHA7 IL7 MED11 FGF7 FMN2 KMT2A FEM1B PATE1 NFIA DHX33 PNN AP1G1 A1CF ZNF697 EPOR C12orf71 MRS2 CDC50A EXPH5 RAB27B ODR4 LYPLA1 TTC7B ANGPTL1 ZNF10 UTY PCDH7 IL15 RAPGEF3 CCDC88A PTPN11 PPIF MS4A1 GK CHST7 UBA3 ST6GALNAC5 PPIL1 MDM4 COMMD10 ZNF254 NXT1 WASHC3 SLMAP FUT9 FGD2 OLFM3 IL17D DGKH SLC41A2 EFCAB11 METTL17 KIF5B CILK1 ZBTB2 GHR METTL15 WIPF2 TSG101 FNDC3A NHSL1 PCBD2 PGC TSPO2 TMCO4 AFG1L NCALD ADAMTS4 HDAC9 TACO1 SETBP1 TNS2 SLC6A15 MED4 KIF14 ZNF33B FAF1 AGPAT5 PNLIPRP3 CNTN1 PGAM4 SMC2 HECTD2 RAPGEF6 CADM2 MBOAT1 RGS3 PDGFD PLCB1 GMPPB SP5 CR1 HNRNPD DNAH5 TFEC TMPRSS11D CALHM1 ABRA DBR1 ANKRD33B NAB1 EYA4 HOXB6 PAX2 SLC25A21 SLC19A2 PLEKHF1 BRWD3 ANK3 DDX31 TNKS2 ACADL CYP4F2 ELAVL2 ZFYVE16 CFL2 CLEC19A RORA TNFSF4 ERGIC2 GOLGA7B CPNE3 HPCA GPA33 SETD9 EXOC5 MTCL2 MED13L ENPP5 ACER3 TRIL DNAH14 UBN2 VGLL3 PRPF8 RALGAPA1 SPAST HCN4 SPCS3 SPATA2 VPREB3 TAF9 TMEM245 IGF2BP2 GRIA4 VWC2 PPP1R10 SDE2 POFUT1 DDX21 LAMTOR3 DDIAS ACYP2 PANX1 OTUD6B HNMT PTPN4 UTS2B RXFP1 BRAT1 CDC14B C9orf153 SRRM4 ARL5A SAA2 MYD88 YIPF6 PTPN21 MLANA CSF2RA SLC4A10 TGFBR1 HOXA13 MSR1 MMP16 SPRY3 GET1-SH3BGR GATA3 AP3B1 MDGA2 LUC7L2 DDHD1 RAB3IP HECW2 RGPD6 ZRANB1 GRIK1 CHMP3 FGF2 FGG CPEB4 ZFAND5 CFAP91 MAPKAPK5 PAM IVD ACSM5 LZTFL1 TMEM182 MCM5 C17orf75 PRKCH KCTD4 RAB11FIP2 SERF1B ENO4 EDA2R ZNF41 HOXB5 ZDHHC15 SGPP1 DICER1 RCN2 TMX1 RASEF MLPH HELZ GUCY1A2 ZIC2 ATP1A2 EIF2A TET2 IFFO1 CDC14A FLT1 SECISBP2L HSFX3 TMEM65 CCDC149 SPATA18 MED14 ELK4 CREB1 REEP3 MMAA CELF2 KCNN3 SLC15A4 TSC1 TRIP6 DHX35 MAP3K7 SHISA3 COA8 OPRK1 MBTD1 RNASEL FLT4 TMEM41B SETD5 KSR1 ZIC1 PRAMEF2 RABL3 CDIN1 TMEM33 UNC5D CRK COLEC10 HMBOX1 SFT2D1 HRH4 ZNF607 IRX3 GRIN2A ANGPTL7 PDLIM5 MR1 ANAPC16 CYS1 ABCA5 GPATCH8 ARL15 ERAP1 CDKN2D PAN3 ST8SIA1 LRRC74B BMP3 PTCHD4 DAB2IP HNRNPU REDIC1 FAM78A PLEKHH2 DDR1 BAIAP2L1 HSPB8 SLC25A30 TMPRSS3 MGP TBX18 SRSF12 CCDC13 MIPOL1 SLC2A13 TCEANC2 PPFIA1 CAVIN2 PRUNE2 SRGAP2B TOB2 SNAI2 SLC17A8 MAGEF1 CPNE8 LRCH1 FAM221A DCAF13 MMP20 DBF4 ADAMTS6 SEMA6D CALCRL CASP9 ZNF280D AASDHPPT SSX2IP FAT4 GJC1 HCN1 EPSTI1 SNX14 PRKX ZNF777 DIO3 RGR KCNJ16 CEP170 TRAF3 PTPN14 MAP2 OGFRL1 GLE1 DLG1 NXT2 AGTR2 NEUROD6 LARP6 TMEM59 MAPK1IP1L PKIA GRM5 ZNF407 ZBTB20 CRIPT THSD7A GUCY1A1 LRRC19 DKK1 SMS ELAVL3 MINAR1 FBN2 CHURC1 PIK3CA DCLK1 ERICH4 MAP3K2 MCTP1 ZNF354C GTF2F1 MED17 PLOD2 DIP2B DISC1 TMEFF2 RBM19 C18orf32 PUS10 CHD9 ZNF260 CSF1 CCDC82 UBE2W CALCB CLEC1A TNFAIP3 QPRT BTLA ZNF627 FAXC ILDR2 GPR155 TMEM135 CLHC1 ODAPH DVL3 AHCTF1 COL11A1 SLC49A4 ZNF680 ATG16L1 CNOT6 TTC33 FOXN3 MEX3B DTWD2 CYP39A1 SYT14 FMO2 TNFAIP2 KRT78 THRB LYSET PEX5L FSIP1 GABRA4 M1AP ESRRG AKAP4 KLHL32 FZD2 ABHD18 MAP3K20 MBP RGPD8 KCNV1 ME2 MRTFB PTGFR HBS1L NDUFS1 PLAG1 SERF1A CHD1L LDB1 GALNT4 RINL CLEC12B TBC1D15 MMRN1 LRRTM3 TBC1D9B PIP4K2A GRB2 DPP8 TRMT9B KIAA1549L PKHD1 FLRT2 HIF1A XIRP2 EREG SF3A1 DYNC1I2 SDHAF3 NACC2 VPS13A SRCAP NCK1 INPP5D HBEGF PMS1 SOX13 AMACR GRM8 SLC25A15 ARID1A XPA ODF2L IL17F FAM168A ATN1 PF4V1 CRBN CUBN MACIR CHIC1 ELOVL2 C2 PITPNC1 FNDC9 NADK2 CD2AP CCL28 BTBD1 ANKRD20A1 NSL1 SELENOI SOCS4 STAU2 FAM227A SSBP3 ACAN NLGN4Y UTRN POLR2F HDAC4 CNEP1R1 DCBLD2 CSRNP3 STXBP4 KCNMA1 MIGA1 NALF1 SCEL ZSCAN30 ADCYAP1 DNAJC3 C22orf39 SYNPO2 RAB33B BCO1 ETS2 DAPP1 SAMSN1 SNX4 EEF1AKMT2 CTNNA3 ZKSCAN4 GRIK2 RFT1 TSHZ1 CEPT1 ZFC3H1 TLL1 JARID2 JMY STS HMGXB4 FBXO36 NRXN3 MRPL57 NR1D2 RHOBTB1 SOCS6 PLEKHB2 RALGPS2 FSD1L ENOX2 RGS5 TFPI TOB1 EPGN PANK3 NF1 BCL11B NCAN FAM199X COPA ZNF212 ITGB6 ZMYM6 SLC7A14 NCAPH GINS1 NUAK1 PLA2G12A ANAPC7 ZDHHC20 PDZRN4 TMEM168 PTPRC RAB31 C8orf88 DPPA4 RASSF6 SMIM11 EPCIP BICD2 MAP3K13 FYB1 GJB2 CTBS NDUFA5 NEUROG2 ZNF793 CFHR3 HPSE SAE1 EFR3A TPD52L3 CCNT2 TLCD4 EFCAB7 SAMD8 BRD3 TCHH NOVA1 PRAMEF13 PROCR JPH1 SENP7 TMTC1 NLK KRAS RAB22A KPNA4 HOOK3 KLHL41 ZC3H12B CRLS1 ZDHHC21 LOX CDK19 ZNF624 ARF6 ZNF197 TMEM170B CPEB2 IL36G RUNX1T1 ARK2C CXADR CCR1 PRXL2A QRSL1 CNOT4 MORC1 RSBN1 SPATA6 PPP2R5E KMT5A PRTG SEC22A RAB3GAP2 CCKBR EVI2A TMEM209 TRAF6 AMFR LTN1 CCDC32 MBNL3 JPT2 EBPL CTSS INAFM2 WFDC13 INHBE PELI2 DMBX1 EIF3J ABCD3 BAG3 NAALAD2 SCAI TNC CHUK NOX1 COBLL1 COMMD2 TMEM71 GABRA5 UFSP1 CLDN22 TCAIM DENND1B ST8SIA4 SS18L1 PALLD FRZB UBE2H PCSK2 TRIM61 DCAF8L1 UPP2 RTN4RL1 RGPD5 SLC25A53 TM4SF18 C9orf72 UGT2B17 UGT8 SLC24A2 ATG3 GRAMD2B NDUFAF3 RXRG FKTN NETO1 RIMS1 RDH11 PNRC1 PPIL6 GRIA2 WWC1 REL BTC FPGT TMEM64 BLZF1 PDZD8 DBNDD2 DNAAF6 SLFN13 DDX43 IL38 SLC35G1 SPRED1 TMEM26 AIMP1 SBSPON AMER2 ZEB1 RCOR3 PI15 TAOK3 SULT6B1 PTPN12 LCORL KLF17 BEND3 NCAPG MPP7 JAKMIP3 LIN9 PHKB GPR88 C21orf91 POLK SLC25A12 APLF PF4 MEX3A NAT1 DCDC2 DTD2 RO60 ATF6 NRAP POF1B TERB2 NUP43 CLDN11 REV3L HBP1 KBTBD6 COLEC12 TMPO MACC1 SLC17A9 RFTN2 KIRREL2 FAM111A OCLN ASTN1 ZBTB18 HPS5 MAN1A1 IPMK ARL11 MARK1 MCTS1 ZNF224 SLC7A5 SMIM8 KANK2 MOB1B B4GALT4 RPRD1A PPFIA2 FXN VCPIP1 CTR9 SMIM10L1 IFT57 CYP7B1 TRPS1 AASS DPY19L2 ANTXR2 SELENOT POU2F1 PSAT1 LRP1B ANKRD29 TBC1D20 PHF23 CNTNAP2 CFAP418 PEDS1 SMCHD1 RRP15 PPP6R3 NECAB1 PTPN20 ZNF333 IHO1 FABP3 PWWP2A CDC5L MTFR1 CA5B ARHGAP9 BDH2 SH3TC2 C5orf47 TTC3 LHFPL3 FABP4 NCOR1 MYBL1 KAT2B ZBTB1 CTCFL AKNA CDC37L1 PSMB2 SNURF UMPS CFAP299 L2HGDH E2F7 SRFBP1 PHLPP1 MARF1 CLCN3 CDH19 GGT6 EPS15 TENT4B AKIRIN1 DYRK2 EPHA5 GNL1 HOMEZ PSD3 MITF CNTN4 RNF103-CHMP3 IRS1 MICU3 OGT L3MBTL4 NAPG CALHM3 TEX12 LRRC55 RPS6KC1 RSPO3 FABP7 PPP1R1C SLC2A11 AEBP2 NSUN7 EBF1 HSD11B1 ITGA6 ACVR2B IKZF2 HYDIN PIK3R2 DGKI CEP41 PHC3 MYOZ3 LPP BRD1 NUDT7 UAP1 USP12 HMCN1 TFPI2 TMEM100 TSC22D4 SNRPN ZNF546 GLCE S1PR3 NHLRC2 DOCK5 CERS6 ZNF74 RAD51B SH3RF1 NFIB TCTN1 PDE9A USP15 RGPD4 EYS EVI5 BHLHE41 GSK3B FRMPD4 PIP4K2C KCNT2 SLC6A4 CHCHD3 LRCH2 RBM26 KCNB1 INO80D PHACTR2 F9 GRHL2 CDH20 KCNAB3 KLHL7 SLC25A24 PTH2R BTAF1 DUSP28 PALM2AKAP2 DCLK2 BCAT1 USP45 ALDH1L2 LYPLAL1 PCSK5 MFSD11 FBXO33 KIRREL1 VXN VPS13C TEP1 AK2 TRIM8 NLGN4X PRKD1 BMPR1B SRD5A3 STRN BPNT2 ANKRD42 UBR5 GABRA6 NWD1 GOSR1 SNX2 ZBTB38 ADGRG2 RBM41 TBCA PLXNB2 SLITRK4 ZNF695 RILPL1 TRAPPC13 OTULIN SLCO6A1 WDR64 SFRP4 PLSCR4 ARK2N LRATD2 LARP4 ADCY7 SH3BGR PRAMEF14 SLC26A7 BLTP1 ZNF33A DTL SPICE1 TMEM63B UPRT HSPA4L RFX4 H3-3A LRRC8D GABRA1 NRXN1 GPBP1 JAG1 EPB41L4B CLCC1 CRCP VAMP4 CDK13 ATP6V1A ADHFE1 SKAP2 NFAT5 PRAMEF1 SLIT2 FAM216B LACTB GCLM MDH1 ADH4 PTPN9 FRYL DNAJB9 NR3C1

Column: pone.0311308.s006.xlsx-Annotation-MyList
Genes (1022): OARD1 PRR5L RECK COX15 MMRN2 EXTL2 CCAR1 CANX ALX1 MAN1A2 PRICKLE2 ANKRD37 REEP1 PPP1CC SIRPA DDAH1 MARF1 TFDP1 MAP1B SHC3 UBA3 STMN4 FASTKD2 SLC35G1 SMARCE1 STRAP CTDSPL PGAP4 FGD4 JPH1 H3-3A INPP4A TMEM242 HNRNPR IPO11 PRKG1 GABRB2 RSAD2 LTV1 FKBP14 HNRNPK PDZD2 CDK14 SPON1 FOXO3 SKI SAMD8 CALN1 UBN1 GTPBP10 HNMT ZBTB41 HIC2 ZNRF1 WTAP TMEM47 ADIPOQ BCAT1 MTF1 WWC2 IGFBP4 PCBP1 AKAP11 OSR1 PRPF38B KLF5 FOXR2 PAIP2B GRM5 DAG1 TRA2B SMAD7 RBPJ RBM12 TMX4 TAGAP PAN3 RAB3C LEMD3 RAB18 KIAA0825 NFIA ACVR2A GRHL1 MXD3 PGAP1 SCYL2 CASTOR1 EHD1 PRDM11 B4GALT1 TIAL1 DISC1 TMEM164 TLR4 ADTRP ARL2BP NPR3 RNF150 TTL DYNC1LI2 RNASEL FGF14 PACRGL PHF6 SGK3 ETV1 CBL TRIP11 PPARA ACAD11 INSM2 SLC22A15 IL12A GCOM1 SCRIB NFATC3 ST6GALNAC5 SPEF2 ZNF831 TC2N FRMPD4 MON2 SLC35B3 B3GNT7 VIP MEI4 TET2 HOOK3 MYOZ2 TMEFF1 PDZRN4 PGRMC2 MBLAC2 B3GNT5 CLTRN SLC7A6 IMPA2 SACK1H THPO ADGRE5 VASH2 TMED10 PLEKHA1 MAGEL2 SLC25A37 FASLG ASCC3 PPFIA2 MDM4 KIRREL3 SRL ABCA1 RDX GAB1 NRXN3 LAMP2 WDR33 BBIP1 DUT WWP1 MARVELD3 RASGRP1 ZDHHC8 GNB4 SKP2 SMURF2 TIMP3 BBS12 SPDYA FREM3 NCALD PURB MEF2C LSAMP KCNK9 AGO4 SMG7 ASF1A GLCCI1 COL19A1 CLIP4 SPRY2 CD1A CLIC5 ANGPTL5 FBXO46 FBXO11 PKP4 QSER1 GPD2 TNFAIP3 MIA3 SRSF8 RMND5A CDK8 TSHZ1 POLR2M TOGARAM1 SAR1A TRAPPC4 FAM124B ATG10 FANCM MIB1 RETSAT OCIAD1 ILF2 DAXX NOP14 PHC3 UBE2D1 EPHA4 ELF2 ZFHX3 FRMD3 GALNT12 EPM2A LPA CD69 SEH1L BTG2 CNOT6 FXR1 AMBN ZSWIM6 KHDC1L C2orf69 PDE4D RSRC2 TMCC3 SMAD1 KCMF1 ACVR1C CD80 HSD17B11 SOX4 FRS2 PCDHA8 COA8 ICOS FBP1 TANGO2 ABCD3 POLR2C PLXNA4 CDK2AP1 RCOR3 RAB6D PTPN4 SYT15 PLGLB1 NIPA1 NPPB CFAP300 ARFRP1 SRRM4 RASAL2 TNRC6B DENND1B BMAL1 PSMF1 MED21 FKBP3 TESK2 SNRK PDE4B SOS2 RDH14 ZDHHC17 TMLHE FDX1 KBTBD6 C5orf58 ZFP36L2 FGF18 ARHGAP6 FASN ZNF805 SESN1 TMEM43 GIMAP1-GIMAP5 PSEN1 CEBPG LYRM7 RTKN2 PCGF5 SRCIN1 CYLD CADM2 ZNF302 ZGRF1 ZNF367 ZNF609 RAB11A CYP3A5 KIF5B MAPRE1 RASSF8 PJVK PDLIM5 LANCL1 USP4 TBX2 FERRY3 GATAD2B PCDHA9 ADCK1 TNN CR2 TMEM170A IST1 RIC1 GAPT EFNA1 PCDHA1 SMG1 NTRK2 CBX4 NT5C1B-RDH14 PID1 TRIO PCDHA3 E2F3 MPRIP HBP1 MYBPH SRSF2 MEF2A PWWP3B PDHA1 PCLAF MLX PTPN20 SNIP1 ANXA1 ZNF250 SEMA6D ZZZ3 PHF8 UBE4B FAM177B PAX6 ITCH CBY1 CACNB4 IL6R ELL2 LOX PBRM1 YWHAG RIPOR3 ABRA MAGEB18 MMD GLIS2 CLIC2 LCOR ZNF35 POM121 ANOS1 PM20D2 NEK9 IGF2R TBL1XR1 CALM1 ARHGAP32 TRIQK LANCL3 AMD1 PTPRO SLC30A10 PHF2 ELOVL4 IL22RA2 G2E3 DCLK1 ZNF527 PCDHAC2 CEP97 SLC44A1 BAHD1 TPRG1L MAPK1 DTL ZNF891 TLCD4-RWDD3 SLC16A10 KCNJ10 MKNK2 OLR1 RASEF LAMA4 CCDC32 ELOVL7 BCL2L11 PCDHA2 NUDT3 CNIH3 PDAP1 ARHGAP36 SS18L1 GTF2A1 CRYBG2 TXNRD2 BCL7A FSBP KLK11 PRR14L PCDHA12 DENND11 NFIB SOWAHC TPD52L3 CTNNA3 GRAMD2B CUL5 CPEB2 DEK UBE2L3 FTO YPEL5 ATP2B1 ATF7IP SDC2 DYRK1A UBR3 TLDC2 MBNL1 PTGES3 RIPK1 MYB RC3H1 IPCEF1 KLHL3 SHISA7 SLC17A5 ENTPD4 NLGN4X PIKFYVE PLGLB2 APAF1 RBMS3 MAP3K9 CETN1 SCAI EIF2S1 USP46 PGM1 ZNF704 RPS10-NUDT3 PHF14 ZNF217 CCDC184 SLC35D4 AKAP6 VSNL1 SLC9A6 RNF103 PARD3B TRIM22 USP22 CA1 MTA2 CASP7 GPC4 SMARCD1 KCTD18 USP51 AKIRIN1 SAMD9 UHRF2 RHD SNN FAM117A LIX1L JAG1 CNRIP1 APH1B BMPR2 PLP1 ENDOV HGF NAV3 CHL1 PCDHA13 C2CD3 GID4 RAPGEF6 CCL1 PLAGL2 MAP2K4 POLR3B AHCYL1 TMEM163 MINDY2 PRMT9 PTPRG VCL FAM13A FPR2 NT5C1B NSD3 RYBP TENT5A ANO5 SIAH3 N4BP2L1 PCBP2 ARHGAP24 IQCH MYZAP EPB41L4A TOPORS DYNC1I1 HERC3 CDC25A UBR5 LUM BNC2 PRPF39 STX17 DPP8 MLH3 MAST4 PDCD4 TAF5 ZCCHC3 RASA2 RCBTB1 EEF1A1 MATR3 AKAIN1 LRRC17 SHTN1 ZNF225 TAX1BP1 MTPN PCDH19 MAP3K7 ATP13A3 MTREX GRM1 PDIA4 RABL3 SP1 SEC14L5 SERINC5 PRRC1 LRRIQ3 NTF3 NFAT5 CTR9 ZMAT3 CTNNB1 CDCA7 BRCC3 DCUN1D4 PAG1 TMEM94 YAP1 TBX18 HOXC9 PIK3IP1 KIF6 TMEM170B CAMLG SGO1 RIMS2 ITPRID2 ZNF800 YIPF4 SLC25A53 EPM2AIP1 NCOA3 MAP3K20 APPL1 DNM1L SEMA3E MTF2 REPS1 DLGAP1 LZTFL1 C17orf75 DAB2IP ADGRB3 CCSER2 BCL11A GCLM PTPRK UMAD1 SETD9 FAXC CDK15 GJA1 STRN RAD54B PPP1R3D TEAD1 SOCS5 POFUT2 PHF20L1 ATE1 VPS13C ADAMTS3 CCDC85A SPAG11B TGFBI SAP30L C9orf72 BTBD7 CREBRF GPATCH2L MAP3K1 ALDH1A1 ATP11B AMER1 MALT1 GPATCH2 ATP2B4 TSC22D2 CLEC7A PPP1R3B KLHL15 MAP3K2 NIPAL1 MATN2 CLIP1 ZNF697 HSD17B4 ZNF99 F3 TRAPPC8 OLFM3 TAP1 RAD51AP1 SUSD6 DHRSX CGGBP1 TFRC S100A10 NFATC2 ITIH5 PELI1 KLF3 GPM6A ELK4 PGS1 HSD17B7 POU3F3 KLHL42 DEPDC4 GFRA1 PPP1R3A ATXN10 PCDHA6 PREX2 CFL2 ARMCX5-GPRASP2 NAA15 CHIC2 THRB AIF1L ALCAM INO80D UBXN7 C8orf44-SGK3 KRIT1 ZNF621 PCSK6 CALCB NCAPG SRSF7 TET1 KDM1B LCORL DDX55 CDH11 SOX7 TNPO1 ARL1 POU4F2 SYNPO2 HNRNPH1 CAMSAP2 DUSP8 DLX2 B4GALT6 MYCL ITGB8 WDR82 RP2 RNF168 CLDN8 PHYHIPL ATP1B1 WWC1 RBM14 SLC9A7 ST6GAL1 BEST3 USP45 PEG3 EML6 RLIM SMAD5 ZNF576 GLDN CUX1 ZC3H12C RAI14 ATRNL1 ECM2 TDRP PPP1R1A ZC3H6 STK40 XKR6 ALX4 E2F7 PPFIBP1 ZNF608 ZNF264 MSH2 RASSF6 CIP2A COL4A1 CPNE4 CDH7 CCSER1 RTN3 PITX2 DSG1 AMIGO2 SPRY1 GAREM1 FGF1 PRPF40B BANP GAP43 M6PR SLC5A7 MAP2K3 FASTKD4 GCNT2 CATSPERE GIMAP5 CHORDC1 MTMR12 TOM1 CDADC1 CASKIN1 NEGR1 DNAJB4 GPRASP2 FMN1 RNF2 SIRPB1 DSC2 NUFIP2 AAK1 PPP6R3 SLC2A4RG PRP4K UBE2D3 USP44 ST8SIA3 PLXDC2 PRKCE CFAP20 PASK PKD1 CTPS1 PPARGC1B ADNP C1GALT1 RNF32 SSPN MSANTD3-TMEFF1 KCNK10 DCAF7 OR10W1 SACM1L PNPLA8 TMA16 CCER1 TP53 NEK11 CERS5 PHYHD1 DNAAF10 THUMPD3 SLC35F5 TAT FBXO42 FYTTD1 PRPS2 GPR34 SOCS6 PLPP4 SLC8A3 BAALC TFG KCTD7 CLCN4 FRYL STIM2 LAMP1 SLC25A32 PLAA CPEB3 ARF3 UNC5D CNBP STK38L RPS6KA6 GABRB3 ZNF200 RASA1 KLF6 DCUN1D5 YAE1 RBM33 ST3GAL6 BMP3 ZXDA OTUD4 UNC80 CHIC1 MBNL3 ZFP42 LIN28B CTSC ING3 GALNT15 PIK3R1 ASH1L DDX4 PURG SEMA6A SUZ12 MYOZ3 NFYB CSRNP3 INSIG1 NKIRAS1 IGF2BP3 PSMD11 KLHL7 SC5D ROBO2 HRH1 RRAGB C7 ZBTB18 GNAQ RNF180 KDM7A PDZD8 INTS6 SV2C MAB21L1 LIFR SLC11A2 FBXO28 PCDHA5 TBX5 HOOK1 POLR3A SNRPB2 SUV39H2 USP15 NR2C2 FMNL3 HLCS IPO5 HS2ST1 HAL SLC9A4 TSC1 ZNF592 TGFB2 GPR161 HAX1 SOX5 ATRN BMP6 OTUD3 DIPK2A DNAJC15 EML4 DR1 RBM17 CAMK2A NIPAL2 HNRNPU PRKAR2A SCRN1 ULBP3 ME2 JCAD NAP1L5 TM4SF20 FAM3C CLTC PIGG CLCN3 CCR6 CDK6 SRSF1 L2HGDH TIAM1 MYO5B B3GAT2 STK3 COBL LSM4 HIPK3 LITAF GRIA2 DIRAS2 CHST3 DUXA LILRB4 LGR6 S1PR3 CCDC158 GIMAP6 SH3TC2 CDK17 EPB41L5 PLAG1 SRGAP2 AGGF1 AGTR1 TRIM32 PABIR2 LRRC57 TBC1D24 MAP10 NAA50 STAG2 RIPOR2 ZNF728 FANCC BCL11B HOXC11 CRTAM YOD1 UCHL5 RINT1 RORB TBC1D19 GRID1 CBLB EML2 AKAP12 STAU2 SATB1 RTN4 FAM20B ZNF680 SEZ6L DOCK10 PREP ANKS1B CNTNAP4 SCML2 RUNX1T1 RPS6KA2 SP100 ABI2 DNAJB9 KHDC1 KLF12 MYRF ARMCX1 GAD2 NCOA2 PCDHA10 ST3GAL1 SCN8A NSL1 PPP1R2 ST6GAL2 STAT3 RALGPS2 MED13 DIO2 ZBTB21 KIN ZIC5 PLA2G12B PCDHA11 MCMDC2 PCDHA4 PCDHA7 PDCD10 CCDC121 RBPMS LATS1 OCRL PRKCH GNAZ EDIL3 ANKRD46 DIRAS1 ESYT2 IRAK1BP1 ADGRG2 MSX1 MAFB ARHGEF7 ZNF326 FAT3 CCL28 CENPQ CCL20 TMOD3 ZNF101 GP9 PCDHAC1
